Paper: PMC11187090
Gene lists read by software from the paper's tables and supplementary files (Rummagene). Names were converted to human gene symbols, whatever the organism studied; row order is not kept.

Column: Table2.XLSX-Table_S5-Unnamed_1; Table2.XLSX-Table_S6-Unnamed_1; Table2.XLSX-Table_S7-Unnamed_1; Table2.XLSX-Table_S8-Table_S8_Heterogeneity_and_pleiotropy_tests_of_instrument_effects_positive_control; Table2.XLSX-Table_S9-Unnamed_1; and 1 more
Genes (10): HMGCR, LPL, LDLR, ABCG5, PCSK9, APOB, PPARA, APOC3, ANGPTL3, NPC1L1
